Paper: PMC2654409
Source: Rummagene, which extracts columns of genes from supplementary tables. Genes are given as human symbols even where the study used another organism, and not in the table's order.

Column: pone.0004902.s005.xls-Tableau_des_amorces-4-Unnamed_1; pone.0004902.s003.xls-Tableau_des_amorces-4-Unnamed_1; pone.0004902.s002.xls-Tableau_des_amorces-4-Unnamed_1
Caption: gradient PCR prior to their use in real-time PCR and are listed in Supplementary **Table S5**  List of PCR primers.(0.16 MB XLS)  Click here for additional data file
Genes (53): ADARB1, ARHGDIA, ATF3, BIRC3, BST2, BTG2, CD69, CD83, CISH, CLEC7A, DDIT3, DUSP1, DUSP2, DUSP5, EDN1, EGR1, EGR2, EGR3, ELOC, FFAR2, GAPDH, GBP1, GPR84, HRH4, HSPE1, ICAM1, IER2, IER3, IER5, IFNAR2, JUNB, KLF2, LSP1, MAP3K1, MT1E, NFKBIA, NFKBIZ, NR4A3, OSM, PIAS2, PTGS2, PTPN12, RAB14, RAB5C, RHOB, RHOH, SOAT1, STAT6, TNF, TNFAIP3, TNFAIP6, TNFSF14, ZFP36

Column: pone.0004902.s005.xls-Tableau_suppl_liste_genes-Unnamed_2; pone.0004902.s003.xls-Tableau_suppl_liste_genes-Unnamed_2; pone.0004902.s001.xls-Suppl_table-Unnamed_2; pone.0004902.s002.xls-Tableau_suppl_liste_genes-Unnamed_2
Caption: gradient PCR prior to their use in real-time PCR and are listed in Supplementary **Table S5**  List of PCR primers.(0.16 MB XLS)  Click here for additional data file
Genes (340): ABR, ACER3, ACP2, ACTR3B, ADARB1, ADI1, ADM, ADRB2, AFF4, AGPAT5, ALDH3B1, ANKRD13A, ARHGDIA, ARL11, ARL5B, ARPC5, ASB8, ASXL1, ATF3, ATP13A3, ATP6V0D2, BIRC3, BLZF1, BRD2, BRICD5, BRWD1, BST2, BTG2, CA2, CARHSP1, CCL20, CCL23, CCL3, CCNL1, CD48, CD69, CD83, CDK19, CDKN1A, CENPU, CENPV, CEP68, CHD3, CHKA, CHST2, CIRBP, CISH, CITED2, CLEC7A, CLNS1A, CLOCK, CNOT9, COASY, COPB1, COX15, CSRNP2, CTDSPL, CTSC, CXCL2, CXCL3, CXCL8, CYB5D1, CYP20A1, CYP2W1, DAXX, DCTN1, DCUN1D1, DCUN1D3, DDIT3, DDX24, DDX3Y, DGKZ, DIDO1, DMXL1, DNAJA1, DNAJB1, DNAJB5, DNAJC16, DSC2, DUSP1, DUSP2, DUSP5, EDN1, EGR1, EGR2, EGR3, ELL, ELL2, ELOC, EME1, EMG1, EREG, ERF, ETS1, ETS2, FADD, FAM124B, FFAR2, FGFR1OP2, FKBP1A, FOLR3, FOS, FOSB, FOXQ1, FUBP1, GADD45B, GBP1, GBP4, GIMAP7, GIT1, GM2A, GNAO1, GNAT2, GPR82, GPR84, GYS1, HBEGF, HES1, HILPDA, HIPK3, HIRA, HNRNPH3, HOMER3, HRH4, HSPA2, HSPA8, HSPE1, HSPH1, ICAM1, IER2, IER3, IER5, IFNAR2, IKZF5, IL1A, IL1B, IL1RN, IL2RB, IL33R, ILF3, INHBA, IQGAP1, JUN, JUNB, KAT6B, KBTBD6, KCNE3, KCNJ2, KCTD5, KLF2, KLF9, KLHDC3, KLHL24, KMT2E, KPNB1, KRTAP8-1, LACC1, LATS2, LRIF1, LSP1, LTAP1, LUC7L3, LYST, MAD1L1, MAFB, MAFF, MAFG, MAP3K1, MAPK8IP3, MBNL3, MECP2, METTL21A, MICAL2, MIDN, MOSPD1, MPZ, MRPS24, MSL3, MT1E, MT1F, MTFR2, MVB12A, NAAA, NAPB, NCKAP1L, NDST2, NFKBIA, NFKBIZ, NOL12, NR4A1, NR4A3, NRIP3, NSUN2, OGFR, OLR1, OMG, OSM, PAPOLA, PDCL, PDE4B, PDIA3, PEX13, PGK1, PGRMC1, PHACTR1, PHLDA1, PHLPP2, PIAS2, PIK3R2, PIM3, PIWIL4, PLEK, PLEKHA2, PLK2, PM20D2, POLK, POLR1C, PPIF, PPP1R10, PPP1R15A, PPP1R15B, PPP1R3D, PPP4R3A, PRPF38B, PRRC2A, PSME1, PTGS2, PTPA, PTPN12, PTX3, RAB14, RAB18, RAB5C, RAC1, RAD17, RBM25, RBM33, REST, RFFL, RFX3, RHOB, RHOH, RIC8A, RNASET2, RNF113A, RNF144B, RNF213, RO60, RSBN1, RSPH14, S1PR4, SAMD8, SCYL3, SERPINB2, SERPINB8, SERTAD1, SETD7, SETDB1, SFN, SFPQ, SFSWAP, SIRT5, SKI, SKIC8, SKIL, SLC1A4, SLC20A1, SLC25A1, SLC25A6, SLC35A2, SLC35A4, SLC35B2, SLC35D2, SLC37A4, SLC39A6, SMAD5, SMG7, SMPD3, SMUG1, SOAT1, SOCS1, SOCS2, SOCS3, SP100, SPARC, SPATA2L, SPEN, SPRY2, SPTLC2, SRF, SRSF3, SSPN, ST3GAL2, STAT6, SUCNR1, SUPT20H, SUV39H1, SZRD1, TACC1, TARP, TGOLN2, THBS1, TIFA, TMBIM1, TMEM140, TMEM18, TMEM252, TMEM59, TMEM94, TNF, TNFAIP3, TNFAIP6, TNFSF14, TNKS2, TOX4, TP53INP2, TPR, TREX1, TRIM25, TSSK2, TUT7, TWF1, USO1, VAPA, VPS26C, WHR1, WLS, WSB1, XBP1, YPEL2, ZFP36, ZMAT3, ZNF12, ZNF200, ZNF263, ZNF350, ZNF493, ZNF655, ZNF671, ZWILCH

Column: pone.0004902.s005.xls-Tableau_liste_genes_1-Unnamed_2; pone.0004902.s003.xls-Tableau_liste_genes_1-Unnamed_2; pone.0004902.s002.xls-Tableau_liste_genes_1-Unnamed_2
Caption: gradient PCR prior to their use in real-time PCR and are listed in Supplementary **Table S5**  List of PCR primers.(0.16 MB XLS)  Click here for additional data file
Genes (68): ADARB1, ARHGDIA, ATF3, BIRC3, BST2, BTG2, CCL20, CCL23, CCL3, CD69, CD83, CISH, CLEC7A, CXCL2, CXCL3, CXCL8, DDIT3, DUSP1, DUSP2, DUSP5, EDN1, EGR1, EGR2, EGR3, ELOC, FFAR2, GBP1, GPR84, HILPDA, HRH4, HSPE1, ICAM1, IER2, IER3, IER5, IFNAR2, IL1A, IL1B, IL1RN, IL2RB, IL33R, JUNB, KLF2, LSP1, MAP3K1, MT1E, NFKBIA, NFKBIZ, NR4A1, NR4A3, OSM, PIAS2, PIK3R2, PTGS2, PTPN12, RAB14, RAB5C, RHOB, RHOH, SOAT1, SOCS2, SOCS3, STAT6, TNF, TNFAIP3, TNFAIP6, TNFSF14, ZFP36

Column: pone.0004902.s005.xls-Tableau_liste_genes_2-Unnamed_2; pone.0004902.s003.xls-Tableau_liste_genes_2-Unnamed_2; pone.0004902.s002.xls-Tableau_liste_genes_2-Unnamed_2
Caption: gradient PCR prior to their use in real-time PCR and are listed in Supplementary **Table S5**  List of PCR primers.(0.16 MB XLS)  Click here for additional data file
Genes (28): ARHGDIA, ATF3, BTG2, CCL20, CCL3, CD83, CISH, CXCL3, DUSP1, DUSP2, DUSP5, EDN1, EGR2, EGR3, HRH4, HSPE1, IER2, IER5, IL2RB, IL33R, JUNB, NR4A3, OSM, PTGS2, SOCS3, TNF, TNFAIP3, ZFP36
